Paper: PMC12054185
Source: Rummagene, which extracts columns of genes from supplementary tables. Genes are given as human symbols even where the study used another organism, and not in the table's order.

Column: 12886_2025_Article_4050.nxml-Table_2-Tear_Cytokines
Genes (12): CXCL11, IL2, IL5, CX3CL1, CCL4, IL13, IL7, CCL20, IL10, IL6, IL4, CCL3
